Paper: PMC3573227
Gene lists read by software from the paper's tables and supplementary files (Rummagene). Names were converted to human gene symbols, whatever the organism studied; row order is not kept.

Column: mmc1.docx-1-Gene
Genes (6): SPRYD4, ABCB5, CCDC122, ITGB8, DGKB, DNM3
